Paper: PMC9813033
Gene lists read by software from the paper's tables and supplementary files (Rummagene). Names were converted to human gene symbols, whatever the organism studied; row order is not kept.

Column: 13577_2022_Article_820.nxml--Gene
Caption: Gene expression of NAFLD tissues was extracted from GEO database (GSE4954**1**)  Gene expression analysis of TRIM family members by GEO2R with GSE GSE49541TRIM59TRIM69TRIM9TRIM6TRIM22
Genes (5): TRIM22, TRIM59, TRIM6, TRIM69, TRIM9

Column: 13577_2022_820_MOESM1_ESM.docx-0-Gene
Caption: Supplementary file1 (DOCX 170 KB)
Genes (6): GPX4, TRIM22, TRIM59, TRIM6, TRIM69, TRIM9
